Source: Rummagene, which extracts columns of genes from supplementary tables. Genes are given as human symbols even where the study used another organism, and not in the table's order.

Genes (33): MMRN1, WDR1, PSMB1, ATXN2, RUSC1, SLC39A9, C1QTNF5, NDST2, ABLIM3, TPBG, NMI, FZD2, CABLES1, GPD2, DDHD1, ZNF763, MZF1, ZNF143, DENND4B, E2F5, ARMC12, RNF182, TBP, NOS1, FOXP1, SLC2A3, HMSD, DUSP5, E2F8, PIK3R3, LIN28B, TNK2, SLCO1A2
Column: Table1.xlsx-intersection_hypo_Promoter-Supplementary_Table_1_Intersection_between_Hypomethylated_dmGs_from_promoter_regions_of_the_tree_groups_A_B_and_C

Genes (12): ISL2, GJA5, LCE1B, PPP6R3, SCAF1, ITGAD, UGT2A2, ASPM, FLNC, AFF3, TTLL11, LGI1
Column: Table1.xlsx-intersection_hypo_Promoter-Unnamed_1

Genes (224): JMJD1C, RTN4, ABHD17B, DOLK, HIF1A, IVD, GOLM2, ZSCAN9, GSTT4, ZSCAN18, PLEKHF2, SNTA1, LRP2, CNTFR, BTD, CARS2, PON1, HSPD1, HES1, CETN3, GPSM3, CLEC2B, GALNTL6, RSF1, LPAR6, AXL, GPR65, ZNF2, PGLYRP4, ARAP1, SMIM3, CLASRP, C4orf33, ZNFX1, RASSF5, GPR139, MPC1, PIGZ, ONECUT2, YES1, CDH23, RNF145, RBM12B, VPS8, HSPA2, STC1, NR4A3, NDUFAF3, BCS1L, BABAM1, TPP1, OSBPL3, PPP4R3A, ITPKB, PRRT1, ADAT1, SYTL3, ZNF385B, ZNF346, LYSMD3, PYY, CSNK1E, AAMDC, HMGN4, ARHGAP12, ASAH2B, DNAJC14, CCNDBP1, CTNNB1, PRR5, ENOX1, CLPTM1, YIPF3, DDAH2, ZNF667, TMCO1, ZNF7, DHX16, H4C4, ETV5, ICOS, MAP1A, GPR55, SASH1, ZNF107, PRDM8, LYL1, WWTR1, FAM204A, INSYN1, DACT1, PHF19, PNRC1, KDELR2, RPL27, PTEN, FXYD2, S1PR5, AQP2, SOWAHA, HOXA10, WNT1, GIPR, RAB6C, ZNF664, AMN, GCNT1, C9orf85, TENT5A, SCN4B, LEKR1, BBOX1, AKR1B1, CHRM5, ARHGAP20, PCDHA9, FAM111A, HSPE1, RASSF2, LAT2, HS3ST1, SCN5A, GRIK1, PIGV, GMPPA, ZNF554, OR4A5, CALCR, REEP3, LETM2, BLVRB, MAPK7, GOLIM4, POLK, MKX, FN1, ABCB9, ST6GALNAC5, LRRC23, RNF135, NUP93, EPHA3, GPX7, SPTBN4, DALRD3, PCDHB7, NSMCE4A, PSRC1, TPTE2, IKZF2, B9D1, C5orf24, DYNLL1, SVIL, ZGRF1, KAT2B, ZYG11B, TMTC1, CACNA1E, GPR107, CTSB, SMIM43, PPFIBP1, ASNS, USP50, SEPTIN11, RGL1, KAT6A, RREB1, NOL11, SNX2, MYH9, ALDOA, RFX8, MEST, WSCD1, RBPJ, LZTS2, SYK, RGS14, ZNF790, GNAI2, KCNJ2, ZNF142, MSMO1, CSF2, CLP1, NPFFR1, RAB14, PTPN14, NUDT12, CUEDC2, SLC10A5, LARP7, KLHDC7B, MTUS1, PPIG, BTN3A2, SLC52A2, B3GALT4, GCC1, AGTR1, TAGLN2, GTF2A1, LENG9, PNPLA1, UCHL1, AUNIP, MON2, CELF4, KCTD15, OGFOD2, CCDC70, ABHD2, DBT, PRIM2, UBA5, PBX2, ABLIM1, SPRR2D, UNKL, DNAJB4, APOBEC4, CFL2
Column: Table1.xlsx-intersection_hypo_Promoter-Unnamed_2

Genes (15): ALOX5AP, SLA, FCRLA, JAK1, CDH17, EIF4E3, ROCK1, DSE, NDE1, PIK3R5, TTC32, CCNY, CCRL2, EZH2, PI4KB
Column: Table1.xlsx-intersection_hypo_Promoter-Unnamed_4

Genes (8): MSANTD3, CUTA, GPBP1, MBL2, ATXN1, SYNGAP1, KSR1, IL31RA
Column: Table1.xlsx-intersection_hypo_Promoter-Unnamed_6

Genes (25): ABLIM3, POR, GALNT18, SSUH2, NINJ2, MFRP, ERH, E2F5, NCOA7, ZFR, KDM4C, IFT43, RUSC1, TFAP2A, SCARA5, FEZ2, FN1, UIMC1, ADGRV1, DTNB, IQCJ-SCHIP1, MET, SP3, SDK1, CPE
Column: Table2.xlsx-intersection_hypo_Body-Supplementary_Table_2_Intersection_between_Hypomethylated_dmGs_from_body_regions_of_the_tree_groups_A_B_and_C

Genes (18): GABBR1, HLA-DRB1, TGFA, QRICH2, UGT2A1, CCDC7, ADCY10, CCNY, SCTR, F10, EEA1, CYP39A1, DGKI, CNIH3, CDK14, JAKMIP3, DLG1, HLA-DQB2
Column: Table2.xlsx-intersection_hypo_Body-Unnamed_1

Genes (247): CCDC33, CYTH1, EXOC1, NR4A3, ITGBL1, CDC37L1, ITGAM, SIK3, DOCK9, SELENOT, GMDS, AVEN, RFX6, ANKRD45, PRKAG2, APPL2, CFL2, PCCA, HIF1A, CDKL4, PSMD12, ABCA4, CTDNEP1, SLC25A37, COL26A1, CCSER1, TENM2, SMC4, PPM1H, FRG1, SHB, BAD, TANC2, GLDC, PPFIA3, LAT2, TMEM37, RASA2, GALK1, BRSK2, VPS8, PTEN, PCDHA2, CHD5, GDNF, THSD4, DACT1, PARD3, PCDHA3, AXL, VAX1, RHOU, FRY, ZNF541, MED23, ATP6V1B2, MYL6, NKAIN3, LPP, ZSWIM5, PRR5L, LURAP1L, STAU2, LBH, POLR1C, KCTD19, EVI5, HROB, TNKS2, KCMF1, GAD2, PTPRU, ABHD6, NUP188, NPHP1, AKAP13, SLC9A4, SLC24A2, BABAM2, TMCO4, TTLL5, KIAA1217, ACAD11, GTF2A1, IRAK1BP1, NAV2, TFAP2B, NECAB2, ETNK1, ALX4, GRIK1, IL7R, RAB3C, POLK, ETS1, UBR1, HHIP, NFATC2, RBM20, VWA8, MAST4, ARFRP1, ABLIM1, ASAP1, KDM7A, CYP46A1, NXN, HOXA9, STYXL1, SPTA1, MSI2, RUNX1, FAM124A, ARAP1, KCNK9, ERP44, DPF3, LYZL1, FLNB, TNKS, STXBP4, ZSCAN18, MTUS1, CEP350, SLC1A7, TENT5C, PAPPA2, PIGK, AFF1, DCTN5, SRSF9, ADAM17, NUP93, PDE4A, PLCL2, SNX2, PCDHA6, PRR7, PRKCE, CHRD, EDIL3, ZNF827, RPL27, TRIP4, SLC5A10, E2F3, HOXA10, ARID1A, RASSF5, RGPD8, HIVEP3, SIRPB1, MAP9, GPR107, CLN6, CYP3A5, STC1, H1-1, ANKRD13A, FBXL6, DGKB, BTD, NFIX, RUNX2, RGPD5, WWOX, PCDHA5, SPIC, USP12, TNFRSF9, PCDHA1, PSRC1, MACF1, ATP2A2, RNF145, PRRT1, SYNGAP1, ARHGAP42, RBPJ, PCDHA7, ARMH1, SKAP2, FXYD6-FXYD2, MDGA1, CPEB3, ICOS, CCN2, HDC, TXNRD1, ATP8A2, DPY19L1, UBE3C, SCUBE1, TPTE2, DNAI2, ATP1B3, DIP2A, NAGK, DMRT3, KMT2C, DLGAP2, ETAA1, DCUN1D1, MNAT1, PCDHA8, RUSF1, CLASRP, HSPH1, LARP1B, HLA-DRB5, RB1, SCN4B, SUSD4, ANK2, PYROXD1, C12orf76, SLC12A7, NCAPD2, RNF19B, GOLM2, ENOX1, CCDC6, CCNDBP1, GDA, PRIMPOL, JPH3, TM4SF4, LDLRAD4, SORCS2, RUNDC3A, PHLDA1, SPRR2D, MMP16, ASNS, CACHD1, WDR70, TMEM156, PCDHA4, CADM1, PLCH2, PLEKHH3, DENND6A, BCL11A, KCNC1, ZNF655, WEE2, FBXW11
Column: Table2.xlsx-intersection_hypo_Body-Unnamed_2

Genes (31): ANKRD30BL, BCL2, CD47, ROCK1, NFE2L3, FANK1, UST, SLA, FAM107B, TNFRSF10B, TMEM40, RIN2, ALOX5AP, DDAH2, TG, FOXN3, GATD3, UXS1, SCHIP1, SLC13A4, WDR1, RPP30, SMAD3, PI4KB, FOXP1, TNRC6A, PXDN, RAC1, STARD10, ETV6, PPP3CA
Column: Table2.xlsx-intersection_hypo_Body-Unnamed_4

Genes (5): NR5A2, RNF220, TNIP2, HOXA5, FBXL13
Column: Table2.xlsx-intersection_hypo_Body-Unnamed_5

Genes (20): MAML2, MTSS1, BCL2A1, SUFU, IL31RA, LRIG1, CNKSR3, NEURL3, PRORP, F2RL1, SEMA4A, WBP1L, GPBP1, B4GALT5, NADSYN1, IRAK2, HSD17B12, NFKB1, HGSNAT, ABTB2
Column: Table2.xlsx-intersection_hypo_Body-Unnamed_6

Genes (39): ACKR2, EPB41L5, SELENBP1, INPP4B, CCDC77, SGMS1, STAG1, VTCN1, RNF145, BRD2, TDRD15, KIF24, CCL21, NUMB, PGRMC2, TSPAN14, CTNNA1, LECT2, VASN, LRRTM2, FNDC3A, TOPBP1, DISP1, SKAP2, SLC4A4, CLEC2B, PLCE1, MKNK1, ZC2HC1B, RAI1, GRIK1, NCKAP1, KIFAP3, PHF20L1, DNASE2B, PTK2, TUBA1B, MYO5A, RFX3
Column: Table3.xlsx-intersection_hyper_Promoter-Supplementary_Table_3_Intersection_between_Hypermethylated_dmGs_from_promoter_regions_of_the_tree_groups_A_B_and_C

Genes (23): CAMK1D, SLC30A8, COX6C, LAYN, CACNB1, MAML2, SNTG1, HOXA10, HIVEP1, WARS1, TGM2, TMEM134, EIF4E3, FBXW7, MARCHF8, FOXI2, RIMBP2, WDR25, HOXC12, MTUS1, MOCS1, PLEKHF2, GAN
Column: Table3.xlsx-intersection_hyper_Promoter-Unnamed_1

Genes (77): P3H2, REP15, OR2AK2, ACACA, ZC3H11A, ATOH7, MTMR3, SLF1, MLIP, SPDYA, SORBS2, SLC19A3, PPFIA2, KIAA0825, RD3L, GSE1, EXD3, ZKSCAN1, MLN, TMEM52B, OR4C6, CNOT10, NDST2, RNF148, TSPEAR, HIVEP3, GLIPR2, OR2L13, OR5M11, PJA2, CHCHD7, MEP1A, CHRM3, IFI44L, NGFR, PCDHB3, PRR30, PDC, LDLRAD4, CHMP3, ZNG1E, USP44, EBAG9, SNRPN, FUT2, STAMBPL1, C11orf65, SACM1L, LIPK, ZNF474, PPP1R12B, ARIH2, EVA1B, MEN1, MS4A4A, ATP1A1, C2, CLVS1, TSPAN4, MCM9, SLC23A2, DDX39B, AGPS, TNFSF14, SLC16A1, WDR88, IGSF10, WDR64, AKAP7, FDPS, CCSER1, DPY19L1, ZNF331, CBFA2T3, TMCO5A, CNGA1, OR6A2
Column: Table3.xlsx-intersection_hyper_Promoter-Unnamed_2

Genes (85): KIFAP3, USP37, METTL8, PIKFYVE, CDIN1, ADGB, MBOAT2, ZNF292, IL12RB2, SORL1, NRG1, TCERG1, FCHSD2, PPP2R2A, GAS7, GRIK1, CAMTA1, FDFT1, C6, PLCE1, SNTB1, TAOK3, DNASE2B, VTCN1, FNDC3A, GTF2F2, FAM81A, CDK17, CREB3L2, LRP6, MPP4, ARHGAP32, RPS6KA2, CACYBP, SH3RF1, BRD2, MARF1, FOXK1, MALRD1, SEC24B, CTNNA1, PAPSS2, RASGEF1A, SLC71A1, USP15, MEMO1, VPS37A, SKAP2, SLC24A3, NPAS3, LAMC1, SLC25A16, CCDC50, USP28, SPEF2, CHIC2, MAMDC2, GOLGA3, BTBD1, MKNK1, MCU, LARP1, TECPR2, EXOG, CORO7, RANBP9, WDFY2, PRRT1, GRAMD1B, TRERF1, DNAH8, ICE1, CPEB1, EXOC6B, TMEM18, CLASP2, SLC4A4, IQCE, NOTCH1, LAMB1, RUNX2, RHOBTB1, CNOT2, PLPP1, AMBRA1
Column: Table4.xlsx-intersection_hyper_Body-Supplementary_Table_4_Intersection_between_Hypermethylated_dmGs_from_body_regions_of_the_tree_groups_A_B_and_C

Genes (33): DPY19L1, MTUS1, C2orf76, GGCX, LAYN, PYROXD1, PRR22, SFRP1, WEE2, SPTA1, PSD3, SVIL, ADAM12, GNB1, MDGA1, USP12, ISOC1, CACNB1, KCNK9, CCDC28A, DCC, KCNC1, SELENOT, BMP8A, SMAD3, PTP4A1, MOCS1, RHOU, PRKAG2, HOXA10, CCDC158, CDCP1, SLC35E2B
Column: Table4.xlsx-intersection_hyper_Body-Unnamed_1

Genes (126): LY86, PSMF1, CHLSN, TRPC4AP, MRTFB, IGSF11, GLRA1, MARK3, CNOT10, TRMO, GSE1, INO80D, MDN1, MLIP, TDRD9, ARID1B, TTLL11, PTBP3, STX8, LRIG2, TRIM26, DCHS2, ZFAND3, ZNG1E, YTHDC1, USP42, TSPEAR, SCARA5, PPFIA2, NEBL, CADPS2, TCF7L1, FDPS, RPTOR, SLC36A1, ABLIM2, TASOR2, CP, STAM, BCL11B, ACACA, CCDC30, FN1, RFTN2, RHOBTB3, RNF103-CHMP3, AKAP7, PROS1, PDC, TSPAN4, RIOK1, CUX1, OR5T2, TGFA, FER, KLHDC2, DIS3L2, FTO, RNF19A, ATP10B, ARAP2, CBFA2T3, ALK, MED12L, KIF21A, VGLL3, ACAP3, RALGPS1, AHR, TCERG1L, C5, DNM3, ATP1A1, PSMA3, WDFY1, MEN1, C1QTNF3, AQP11, GRK3, USP33, CHCHD7, C12orf56, SPOCK1, ITPR2, SREK1, JAKMIP3, BBS2, C2, NT5C2, WDR49, CIBAR1, HEPHL1, ACTL6B, EIF4G3, PPFIBP1, ESYT2, SCFD1, EPB41L4A, ILRUN, NEDD4, NDRG1, PDLIM3, GAS2, PLPP3, MTA3, NCKAP5, PKDCC, ARHGEF12, LMLN, RNF135, QTGAL, MIS18BP1, NDUFA9, CHMP3, EPS8, ANKRD44, INTU, DDX39B, MS4A4A, LRRIQ1, FBN2, HSD17B4, SP4, CAND1, HECTD1, DOCK3
Column: Table4.xlsx-intersection_hyper_Body-Unnamed_2

Genes (7): LMO2, ASIC2, ABCB1, NPHP4, GABRG3, TNNI2, GRK7
Column: Table4.xlsx-intersection_hyper_Body-Unnamed_4

Paper: PMC12018244
